Paper: PMC4959658 (part 1 of 4)
Source: Rummagene, which extracts columns of genes from supplementary tables. Genes are given as human symbols even where the study used another organism, and not in the table's order.

Column: mbo002162805sd3.xls-4hpi-DE_genes_in_L_amazonensis-infected_human_macrophages_relative_to_L_major-infected_human_macrophages_4_hpi
Caption: Differentially expressed gene lists for L. amazonensis-infected human macrophages relative to L. major-infected human macrophages. Download  Data Set S3, XLS file, 0.06 MB
Genes (5): CEMIP SYT8 ID1 SYT2 GABRE

Column: mbo002162805sd4.xls-orthologs-DE_genes_in_L_major-infected_human_macrophages_after_accounting_for_phagocytosis_that_have_corresponding_DE_mouse_orthologs
Caption: Comparison of human and murine macrophage responses to L. major infection and genes associated with enriched KEGG pathways. Download  Data Set S4, XLS file, 0.4 MB
Genes (1728): IQCE TACC1 USP42 FRAT2 XRCC5 DYRK1B C5orf22 CHD6 TLNRD1 TIMELESS ATP1A1 NUP85 TASOR CEP63 E2F6 TRMT61A KIF21B MAP1A QRICH1 ADARB1 SMARCAL1 MICALL1 PDE8A COL15A1 FCSK CKS2 ABL2 METAP2 EIF2AK4 EXOC3 MDGA1 RAB27A PLEKHO2 MT1F ADPRS EIF4E DCUN1D3 MTMR4 ARHGAP30 VPS26B RNF14 VPS8 SEC23B PLAGL1 BRK1 TMEM120B DBP AGO4 TRAFD1 SLC39A6 PUM3 TRA2B HIVEP2 R3HDM2 PPP2R5A FBXO36 AK4 RNH1 PTP4A1 CSK NAIP AMIGO2 PRPF3 PASK NUP133 ARHGEF2 VMAC CDCA4 CDR2 FSD1L HOMER1 ETS2 IL15 PTAFR TMEM170B SGK1 OS9 GRPEL2 PPIF PTPRO DNAJC2 UNG SLC16A1 SRSF7 SLC41A2 G3BP2 RALGDS MEGF9 BTK ETFBKMT RASSF3 THOC3 PTPA SRC RAP2B ANGEL1 PLD3 PSMD11 MT1H ORAI3 UAP1 AKAP12 PPP1CC CNR2 FGD3 NADK ABCF1 ANKRD37 NIBAN1 DOP1A ADCK5 SPICE1 PALD1 NOLC1 PDK4 DENND5A CHSY1 ARHGEF40 SENP7 RASSF2 ARHGAP27 COL5A3 EIF1AX POLR3B WBP1L SOCS5 QKI MMS22L SRPK2 ATP6V0E1 TMEM138 PDSS1 CC2D1A AGO2 EIF2AK1 OGFRL1 DYRK3 KMT5C PPIL2 DCSTAMP PNP PGS1 RUSF1 SGK3 SMARCC2 URB2 XPC SLC16A5 LIF ATE1 CHORDC1 BCL2A1 ELOC NAA30 BBS12 ZC3H12C AASDH GMEB1 CEP57 MINK1 SNX18 ADAM10 PIAS3 NAA50 TTC9C TRIM62 COQ8B UBE2J2 EEPD1 CXCL3 SUGP2 OSGEPL1 BYSL LDB1 MAPKAPK2 GABPB1 HECTD3 TUBGCP2 DCAF11 PHACTR4 NT5E PKNOX1 PHF12 SP3 SSH2 BTG1 MTHFD2L ARID1A PKN2 ACOX3 RMND5A DCHS1 ARHGAP9 DBNL FAM111A FBXL20 PTGFRN PSKH1 ZSWIM4 RRP1 CAPN5 QPCTL INTU JAGN1 ASB8 NCS1 ZFAND2A SARAF KDM4A PTGS2 NCOA2 NAB1 HTR2A MIA2 CTDSP2 DNMT1 POP1 ANP32E PHF21A CNOT8 CD80 ZBTB17 VPS39 GPR162 ADIPOR1 PPP2R2D NFATC2 CDKN1A RGL1 CFL2 MANEA CENPC EDN1 PLAUR ZNF143 FRMD4A YIPF1 ADAMTS10 BZW1 MREG CEP44 SMAD6 TMCO6 USP12 HACD2 OSBPL11 SLC2A6 AIMP2 N4BP2L1 CBY1 PRKAR1A SNX25 CNOT9 PDHB CYTH4 TMEM132A RMC1 COPG2 AFF1 ZKSCAN4 KLHL24 STX7 MERTK ZBTB47 TSNAX ACAA2 PRKACA LACC1 KREMEN1 MIMS1 SPG21 FRMD6 RAB31 ENO2 CHST2 ST3GAL6 SMG6 ZNF697 NFKBIB OGA CACUL1 AIFM2 LAMP2 OXA1L PPRC1 MCL1 VPS53 FIP1L1 ARID3B KCTD9 IRF1 JARID2 SLC25A35 TRPC4AP GTF2IRD2 HPS1 OXSR1 GRAMD1A MAGOH SHPK ATP2B1 DGKZ GNL3 RCBTB2 PPP1R21 SLC35A1 CAPN1 SERPINE1 RXRB MAST3 TLR8 NOC3L RAB9A STIM1 RBMS1 DUSP18 PPP2CB TCHP ABHD17C PDXDC1 ALPK1 SPATA7 VPS36 VPS13C AP4S1 INTS8 ZBTB2 SMAD2 ACOD1 PDCD4 SEMA3A RBM17 QSOX2 EIF1B PIM1 EXOC4 PPM1E ABCC5 ZNF689 PRMT6 WIPF1 TNFRSF12A DUSP5 SLC6A8 NCK2 GGA2 ABHD12 RPS6KA2 FOXK1 PLK4 COQ8A ATG4C TJP2 MYO5A TMEM131 PANX1 RNF24 RETREG2 ANGPTL4 ARL11 MAMLD1 OSBPL2 CSF1 DCAF6 RNF135 SLC2A3 DNTTIP1 CDC16 PHF5A SIGLEC9 CEBPA CYB561A3 SLC10A7 DDX21 DUSP4 SACK1G ANAPC5 BRD3 ATP2C1 UBE2H FAM171B PPP6R2 KIAA0319L IKZF1 TP53INP2 UGDH CCDC125 SEC24D PDLIM4 RCAN1 TMEM65 CLCF1 KLF9 IFT70A CD83 SNRNP200 USP21 ACSF3 CCNG2 PHOSPHO1 IL7R SLFN12 MBD6 ZBTB4 TNFRSF9 DHX34 ENG MRPS2 EPM2A GASK1B FYB1 COPS7A SLC7A1 PHACTR2 SERTAD1 PLA2G12A UBAC2 BOLA1 TMUB2 MAP1LC3A ARL5B GNAQ AMPD3 HEATR3 NCAPD2 TIMP1 COPZ1 HNRNPAB LIMD1 ITGB1BP1 ALKBH8 FRAT1 SLC7A11 GUF1 RC3H1 TPH1 ZRANB2 STXBP2 IL6 CHAD TNFRSF14 POLR2D SMS SELENOI NACC2 TMEM273 F3 CCRL2 CEP170B SLFN13 NLN CPSF1 TMEM37 DNAJB5 PTPRA ZNRF1 UVRAG MLEC XRCC1 EMILIN1 MFHAS1 RAD9A SLC35F6 ZNF623 MGAT4A UTP23 DLG4 CCDC6 HILPDA EGR2 FBXL5 ZNF700 ANKRD28 PRKCI ZNF780B ING4 PPID ARHGAP45 TEX2 B4GALT7 PARP2 SETX DAZAP2 SCAF4 BAMBI FN3K HMGB2 NUMBL TP53RK GOLPH3L PRKCH TIAM2 ID2 GPR65 ARHGEF3 KNOP1 DAB2 PNPO POLR1C ADCY7 CDC40 KIF24 LMBR1L IPO7 RAB22A SLCO2B1 SESN2 IL4R NOP58 PTPN12 MACO1 GMPS ARL8B ARC HADHA ASH2L CYLD CDC25B METTL2B FANCF EIF1AD SEC14L1 TRAF5 SLC25A46 GRPEL1 SNX11 USP14 CHMP4B CYP2R1 GRK6 TADA3 POLM ZNF503 FAM220A TIFA HMGCL OSTF1 TM9SF1 XXYLT1 TMEM268 PIK3CB FAM13A IVD RAB18 FKBP15 B4GALT4 ATF3 DIS3L HEXD RGL2 SUFU URGCP HTT HMGN4 SPSB1 ZNF106 PSMA6 DCAF4 ABTB2 KLHDC1 LRP1 SPG11 DCBLD1 ASAH1 DENND1C RRM2B ABI3 FOXO4 MTHFSD WDR7 SMC1A RHOC GNL2 CERS2 PEX1 BIVM PXK SAT1 PEX12 CREBRF GPR132 TIPE2 IQSEC1 ABHD8 GPRC5A CCR1 SLC2A14 BIRC2 GNPNAT1 EREG ANKRA2 CSRNP1 PSMD12 NF2 TNFSF14 CIPC GNB1L AAAS LPAR6 PDE4A PRKACB RASSF8 AKIRIN1 DUSP2 AP5S1 CDKN1B LBH UBTF NFIX RTN4RL2 MMP19 PEX11B PYGB ARHGAP11B USP22 WWP2 GRN TIAM1 ZNF18 SLC30A6 BEST1 SLC39A8 ORMDL3 MARVELD1 FBXO10 WDR81 RBM19 PARP11 ADM CELF2 CLDND1 PNPLA8 SLC38A7 WBP4 NIN ARL4A PAN2 SCAMP2 TMEM263 GLE1 CTSL ST3GAL5 GZF1 PLCXD1 CPEB3 COQ9 B3GNT5 PYGO2 PPAT MAT2B GFPT2 FOSB IL18 OTULINL EPRS1 CALML4 SLC22A15 GBA1 FLI1 ARAP2 MVB12B ZRSR2 ERCC5 B3GALNT1 UBL3 IQGAP2 B4GALT1 LRRFIP2 GLS SVIL NIP7 CTTN GOT1 PLOD1 ATG7 SMARCAD1 TMEM63B UPP1 ADD1 PNO1 SPTBN4 TIGD2 ZKSCAN7 STARD13 COLGALT1 CDC42EP4 INKA2 KCTD18 CDK19 DHX57 CHML AEN SLC68A1 RRAS2 TOP2B MBD4 RASL11A RYBP OSGIN1 SHMT2 ACAD8 TRIM32 RAB11FIP1 CANT1 PDE12 FIG4 TK2 RUSC2 AAGAB MBNL1 NDUFS2 FAM131A PDIK1L ANXA1 NAGA GLMP IMMT STK26 ACTMAP FHOD1 GDE1 EIF4EBP2 COMMD9 PHKB CDC42EP2 ZNF609 MS4A7 SFMBT2 WDR11 MAN1C1 IL15RA RNF2 SLC36A4 ELP3 SERPINB2 SPATA2L LNPK RNF44 ENTR1 ZNF202 ERLEC1 MAPK8 LYL1 BMP6 BNIP3 TNFRSF4 BMF MAP3K12 KLHDC8B CSF2RA MRTO4 HERC2 GCH1 ATF6B CYP27A1 IRF2 FNDC3A TACC3 PEX11A CNOT6L SIPA1L2 HERC3 MSH2 DVL2 RAB29 ABCD4 METAP1 ATG9A GIMAP1 ATP5F1A AKT1 FYN PCYT2 SMARCA2 KLHL21 POLR1F PRPF8 RAC2 RALBP1 FBXO33 TGFBR1 RIPK2 MAK16 PARN TIPRL DOT1L TOX2 NARS1 PIM3 PPP1R15B INPP5B MATK IKZF2 ZHX2 BANP ENTPD7 ZNF654 DEPDC5 H1-0 ACSS2 TCEANC PIK3R5 BID VPS35 LAT RREB1 CDC37L1 ARHGAP11A GRAMD4 AKR1E2 PRIMPOL P2RY6 CISH FAM241A SPOPL ARHGAP1 MAP2K1 RABGEF1 PEX14 CTDSP1 SPINDOC UBE2N MPC2 CETN3 TNS4 UFD1 CREB5 ITGA5 HUS1 SOCS1 LONRF1 LRCH1 BORCS6 HERC4 CHIC2 MSH3 TRAPPC12 PSPC1 MAD2L1BP RCSD1 FCHO2 DMTF1 TUBB IRF2BP2 STN1 TSKU KDM3B DCAF5 WAS RAB6A PPP1R3B BEND3 PFKFB2 TCP1 FAAP24 CRADD WNK1 RNPEP GAS7 WDFY1 EEF1A2 ADRM1 GMCL1 MAPK11 EIF2B1 PACS2 RIPOR3 PHF3 EMD HEATR5B GADD45B PIK3R2 DNAH17 PNPLA3 NHSL2 EHD2 ASAH2B TMEM106B ARMCX4 MR1 MAN1A2 SLC25A25 SENP8 RPUSD4 MAP2K3 MARF1 OTUD4 WDR62 HBEGF EIF2AK3 GRK2 ACBD5 MIDEAS USP2 MED19 ERRFI1 CSNK2A2 ZNF189 DEPDC7 TBC1D14 ANAPC13 CLCN4 TYW5 ZYG11B CREBL2 STAC2 HCAR3 FAM120A EHMT2 ATG3 IRGQ CFLAR CSRP2 INPPL1 TNRC6B FUT4 ACLY ZMYM3 ARRDC2 PRUNE1 NISCH PLPBP SOCS3 TRIM37 RPE PARP1 ARHGAP19 LRRC8A NUDT6 RIN2 ZNF568 MAN2B1 IL1B ORC4 GRWD1 SPTLC2 RBL1 C14orf93 AGGF1 TAB3 BHLHE40 GOLGA7 CEP83 STX4 APBA3 ZDHHC9 TMCC1 RARG AP1S3 KDM3A MT1E CD44 CEPT1 HAPSTR1 PBX2 TYRO3 ZC3HC1 MCM7 NCAPD3 NMNAT3 CALCOCO1 TSEN15 GPR146 WDR77 SLC16A10 ACOT2 PHLDA1 UBTD2 RAB3D MOB3A RHNO1 ACSL3 PCID2 NIF3L1 B4GAT1 GATB SP1 SLC27A1 HNRNPUL1 PCNA ZCCHC2 UBE2T YBX3 NSD1 AFTPH ALPK2 ZFTA EIF4B LRRK2 DCBLD2 ARRDC1 MTMR1 ST8SIA4 C1orf198 ANKLE2 ZFTRAF1 TTC12 AP3M2 PHLDA3 TNS1 GLOD4 KDM6B B4GALT5 SYNGR2 ANKRD10 TMED10 LRRC32 ARFGAP3 NBR1 DPH3 COL7A1 ATP13A3 PRR12 CALCRL MAN2A2 TNRC18 FBXL4 USP39 RGCC CALHM2 BZW2 PXMP4 DCAF8 IQSEC2 ABL1 REPS1 KLC4 TAF6L ISOC1 LPAR2 C6orf89 BCL3 COG4 ANKRD13D ZNF362 ZPR1 LYRM1 BRIX1 NSL1 FUBP1 TMBIM6 PINK1 ESYT1 MRPS27 BTBD2 ZFP64 NIPSNAP2 CILK1 LUC7L CFAP97 DGLUCY GANC ABCC9 ZNF747 RCBTB1 NECAP2 PTP4A2 TMED8 CTSH WDR44 THUMPD1 RBM12 ACVR2B AHRR DAPK1 FOXO3 HP1BP3 PTPN1 NUMB DGAT2 IRF4 CYCS VASH1 RARA SLC7A7 AVPI1 RILPL2 HDAC3 VAT1 SRGN RBKS BRI3BP KITLG CDKN2B NAF1 PLPP6 PCIF1 YPEL2 SGSH SLC25A20 AKIP1 GLI3 UBE4B ALAS1 CA5B IER5 PMP22 TGFBR2 SLC2A8 INO80C TUBB6 HADHB AUH SRGAP1 REPIN1 RIGI CXCL1 SNX10 DCTN1 PRORP NUDT4 RNF187 IRAK4 LCLAT1 VANGL1 UTRN RGS18 RRAD EPS15 USP9X CCP110 MICB HEXB TMEM143 ANPEP NECTIN4 AGL YRDC PPIL3 TENT5A HMGA1 SERTAD2 SLC35A5 PPOX ZBTB14 RRP12 ACAD10 TOMM5 DHX32 MRPL39 CTC1 NOB1 PSTK FRS3 NOCT OSGIN2 GADD45G ATAD3A POLR3D DOK3 EXT2 CNP BIN3 COG7 PPFIBP1 RHOBTB2 ANP32A EHD1 DENND10 WDR91 IL36G PELO CRY1 RBM45 SEH1L HHEX LMLN DOCK5 YARS1 KTI12 RPIA TANK DAGLB ZFHX3 JAG1 NINJ1 PAM PDPN ASB13 BTG2 COX19 ZDHHC18 PTPN18 TSR1 H6PD RPP30 LRRC8B GOLGA1 GPX1 MRPL32 FAM53B PICK1 LPIN1 XPO7 NOTCH1 PRKAG2 SH3RF1 SNX30 PPP2R2A CNIH1 OSBPL3 GLIS3 PDLIM2 TRIM16 GLUL MTA3 SEC31B SYT8 ANKLE1 TIMP2 ITGB8 WDR74 UAP1L1 CEP295 GTF2IRD2B TP53INP1 APEH ACBD4 SLC35E4 LRP12 DMXL2 RGS19 P4HA2 ZMAT3 TMEM127 FAM78A MT1G SLFN11 PCMTD1 TNFAIP3 ARRDC4 GCNT2 RNF144B FAM177A1 PCMTD2 TMEM144 DNAJC28 IRAK2 IL16 TNFSF9 FOSL1 NIPAL1 TICAM1 THUMPD3 TPD52L2 RB1 TLE1 UNC5B NEK9 LIPA PIK3CG KBTBD7 BTBD1 NUDT7 ENDOD1 PLD2 THEMIS2 BLTP2 LPAR5 MACIR PINX1 AP1G2 SLC33A2 VPS37B SAMD1 PIGS ZNF326 DUSP1 PI4KA DOCK8 IL1A UBE3B PLCL2 PLEK KIF21A CLMN PSD4 TBC1D9B SKIC2 NFKBID CLCN7 TIMM22 NSD3 MMUT GNAI2 SAE1 G0S2 PSME3IP1 TTC39C HEY1 MAFB VEGFA IMPACT LAMTOR1 UBAP2 IFNGR1 SMC2 TRIM6 PLAG1 CDC37 FMNL3 UNC93B1 ZBED3 BNIP2 ANXA4 P4HA1 NLRX1 C19orf47 MTUS1 HMG20A SNX29 RAD50 CNTRL CDK5RAP1 INPP5D NDUFS1 ZNF25 MYC PAFAH2 GANAB TMEM86A CLDN12 NCKAP5L DOK2 PIP4P2 MAGEE1 BACH2 CEMIP2 COG2 SKP2 LRP5 LONRF3 RIC1 AEBP2 CSF3 TECPR1 SMOX EPHB2 NOD1 TCEANC2 RUBCN NIFK UBN2 SLC25A32 MIS18BP1 IFFO1 GEM TTC7A FAM8A1 C2CD5 ULK1 ZC3H6 CD274 ZC3H12A SLC23A2 MZF1 FAM222B CMTM7 ATP7A NR4A3 COXFA4L3 ZFP69 S1PR1 KIAA0586 CARD6 TATDN3 NNT PALLD KNSTRN ECHDC1 CEP120 PROX2 SMAD7 LPL SAMHD1 KIAA1614 ECE1 BMPR2 GATA2 FUNDC2 MAFK IFT172 YJU2B DAAM1 PDK2 SGPL1 TRMT10C SPP1 PTPRC SRBD1 NCSTN DCLRE1A ZNF710 DCAF17 RBM7 ANKZF1 SLC22A4 SELPLG COPS8 CTPS1 WDR43 KLHL12 ZNF688 HERC1 TAB1 AKNA MBP IWS1 SEC24A SLC5A3 PDS5B CCDC191 SIN3A FZD5 FAM234B RIN3 CDC42EP3 WDR24 HECA CCDC77 SACK1H CREM TSC22D1 JMJD6 CLK3 TRAF1 CCDC112 DHRS7B BAG3 RNF38 CARD14 YPEL3 TXNRD3 CD109 IER3 CAMSAP1 VIM CCDC152 ZFP36L2 ITPRIPL1 SSR1 SYK PEX6 SEPHS2 RHOG EIF6 NMT1 ZNF585B CCNY SYNJ2 LANCL1 DYNLT3 ZNG1E WRAP73 PRELID3B CHD9 METAP1D HCAR2 SNAP29 ARRB2 WDR4 SNAP23 AHR ASCC1 MED25 RIT1 WASF2 BBS2 STAT2 XCR1 NSF PPP2R5C NFKBIA SORBS3 HLTF MTIF3 TRMT2B CYTH3 DCP1B DYNLT2B RRP15 SLC35E2B STK16 ZNF69 C4A RAN HPS3 CPT1A EMP1 RFC1 PCK2 SBK1 EIF2S1 SPRY2 UACA FAR1 GTPBP3 DTWD1 INHBA MNDA SDHA CBLB PDE4DIP PREX1 POFUT3 GRIN2D TBC1D31 TBC1D2 SFXN3 ARMC1 WASHC5 MDFIC SAP30BP MAP3K3 CASP2 FASTKD2 GMEB2 EPOR MPZL1 MEF2C MMD IFT122 CMKLR1 TMEM117 STX11 CEP57L1 SASH3 PPFIBP2 MTMR6 MAP4K4 RDH5 PLAGL2 RAD51D PCNT EHHADH CCDC15 AARS1 GPBP1 RAB5C SRSF2 JKAMP ABHD10 PFKP FOXN3 ARID4A PRXL2B TRIM68 PGRMC1 MAFF GIT2 MLPH BTBD19 LRFN4 CSF1R SETD7 GRHL1 HELZ MGAT1 SIRPA MCCC1 SIDT2 C1QBP PSMA3 MSRB1 MT1A TMEM94 SLC2A1 JADE2 GLG1 SAV1 ZNFX1 PGPEP1 CYBB NOP16 RNF166 MKNK1 DOK1 ZER1 BACE1 AMMECR1L STAT5B CCDC59 TRAF2 TMEM181 TPRG1L RSL1D1 RHEB CTNND1 ARHGAP26 GNAI1 AFG1L TNF USP48 MDK SPHK1 ZNF821 CPSF2 BCAR3 EGLN3 TNFAIP6 TNFAIP8 CLCN5 ZNF217 ALYREF BTG3 USP20 ANKS1A P2RY2 TRAF3IP2 RAD17 HMGN2 TIFAB ATAD3B PCYOX1L CDK20 LILRA6 IPO5 MAZ ADO SNIP1 ISCU SIPA1 METTL2A GPSM3 ATR KPNA2 KCNK13 RERE STX1A MYCBP2 ASXL1 PPM1A LSM14B SLC7A5 GCLM RNASEL LAMP1 MSANTD3 PATZ1 CEBPZOS ZNF248 HS2ST1 TRIM65 RFC5 ZFAND4 NCK1 IGF2BP2 KLC1 GINS1 KCNN4 ABI2 TXNRD1 C2CD2L SENP5 FBXO8 UTP4 APOBR VPS50 DDIT4 ZNF467 TFCP2 TM9SF2 TRIP10 SPOP DSTYK UTP3 TMEM192 ZDHHC3 TM9SF4 USF1 ATM SUPT20H ATP6AP2 SERPINB9 NDEL1 ADAP2 IFRD2 MED26 TAF1D GTPBP4 POLR3GL MAPK14 U2AF1 FBXL8 WDR41 ACAP2 CCR7 KBTBD8 PAICS SUOX SDC4 HEXA HNMT IL1RN NKIRAS2 FOXJ2 LIPH IL36R PLXND1 NSMCE4A SACS TEX10 CCNDBP1 KRABD3 SLC38A10 CREB3L2 CAPZA2 ZDHHC12 GLB1 ENTPD6 CASP8 HES1 ACOT9 IL10RA MYO1F MACROH2A1 DOCK2 FAM120C TOP1 GCNT1 TPM4 SCRN3 EDEM2 ZBTB12 PROK2 ATOSA RCAN3 PLA2G15

Column: mbo002162805sd4.xls-orthologs-Unnamed_1
Caption: Comparison of human and murine macrophage responses to L. major infection and genes associated with enriched KEGG pathways. Download  Data Set S4, XLS file, 0.4 MB
Genes (1732): TXNRD3 LIMD1 SLC7A7 GIT2 SRGAP1 STN1 RNH1 TATDN3 CCDC59 APEH TNRC18 SPSB1 INPP5D EPS15 WDR62 CCDC191 PUM3 FAM13A TICAM1 RIT1 SELENOI DYRK3 MAFK TNFAIP6 IFT70A SIN3A USP14 PLAG1 LONRF1 VAT1 PTGFRN ZFAND2A CXCL3 BBS12 TM9SF4 HMGB2 TACC1 GASK1B AAAS DCAF5 SPATA7 KREMEN1 EXOC3 SSH2 CAPZA2 CNP CERS2 LYL1 NCS1 CCDC6 LRP1 LRP12 GRHL1 ZPR1 CDR2 DGLUCY ARRDC1 WBP4 ZC3H12C YARS1 TMCO6 EXOC4 ARHGAP45 PDSS1 PPM1A TRAF1 DSTYK SMAD2 MT1H PTPRA PCID2 BEST1 CCNY SYNGR2 PHLDA3 LMLN PAM HELZ ARID1A BACE1 MS4A7 TMBIM6 TNFAIP3 IPO5 CXCL1 ARHGAP9 SERPINE1 ZNF697 IRF2BP2 BRI3BP EIF4E CETN3 SIPA1 RUSF1 CDC37 SACK1H CENPC ARAP2 LPAR5 BTG1 UVRAG GTPBP4 SLC22A4 GCH1 RREB1 UBE4B SLC7A1 PKN2 SLC25A32 SDHA TRIM16 B4GALT7 ANKRA2 GNPNAT1 IL15 MOB3A SLC35F6 EIF1B ZCCHC2 SAV1 NIF3L1 IFRD2 UBE2H OGFRL1 SPTBN4 THOC3 CTPS1 MLEC PLEKHO2 ZNF568 RBM19 MT1F GTPBP3 MMP19 ZNF18 NUP85 AHR MINK1 CYP27A1 SLC35E2B POLM CC2D1A RDH5 GPBP1 MAP3K12 NKIRAS2 SLC39A8 RAB22A SKIC2 OXSR1 G0S2 ANKRD10 SRBD1 WDR24 NUDT6 CSK MICALL1 SERTAD2 CD274 ZNF362 DAB2 PCNT FAM177A1 PEX12 TSNAX PDIK1L HTR2A MEF2C ATG3 ZBTB14 ZBTB2 ZNF700 CDC16 CAMSAP1 ATAD3B ACVR2B ALAS1 KITLG MLPH PLA2G12A TMEM94 CHIC2 YRDC IQSEC2 TNRC6B YPEL2 MT1E MIDEAS TBC1D14 CDK19 OSGIN2 C2CD5 DHX34 MRTO4 HOMER1 PPAT SPTLC2 RCSD1 KBTBD7 AFG1L PASK TPH1 ASAH2B ANKS1A WDR74 FANCF PHF12 DUSP4 PYGB RAP2B PHOSPHO1 FCHO2 LACC1 TMEM127 SENP7 ARHGAP19 SYK DNMT1 PINK1 NOLC1 ARHGEF40 IL36R DDX21 TMEM268 SUPT20H RRP1 GRPEL1 EPRS1 IRAK2 MKNK1 ARL8B GABPB1 CCDC77 TACC3 IMMT YBX3 STIM1 TNFRSF9 MT1A UBTD2 GNAI1 RAD9A SP1 NECAP2 USP21 MAFB FYN QPCTL CREB3L2 CFLAR EREG DNAJC28 SPOP CILK1 C2CD2L PSD4 DUSP2 AKT1 ADO CARD6 CBLB AKNA PPID SLC35A1 CDKN2B TRIM37 FASTKD2 PDXDC1 COPG2 NFATC2 H1-0 BCL3 WASHC5 TMEM144 ATP13A3 RHNO1 ATOSA FBXO10 HEATR3 KCNK13 FOXO3 STX7 KRABD3 TRAF5 EIF6 SCRN3 FAM131A IPO7 EPHB2 TNF IL6 TOP2B CEBPZOS CMTM7 WDFY1 DAPK1 ACOT2 RPS6KA2 IMPACT PCMTD2 SPOPL PSME3IP1 IRGQ GLB1 INTU RBM7 RNF187 FKBP15 RIC1 IKZF1 CREBRF TIPRL SYNJ2 FN3K ENTPD6 PLCL2 TSR1 FBXL20 HEATR5B CSRNP1 CTTN SERPINB9 ANP32A PRKCI EIF2B1 PNPLA8 E2F6 PTP4A1 TRIM65 ARHGAP1 SRSF2 CHST2 STK26 MAP2K1 PDE4A ERCC5 TIAM2 TECPR1 RIGI LRRFIP2 HEXD CALCRL TIAM1 MAP2K3 ADIPOR1 TMEM117 METAP1 PSMA6 RNF144B CISH ABHD10 ARID4A PGRMC1 GRAMD4 F3 TOX2 RPP30 SEC24A ARRDC4 OSGEPL1 ESYT1 PRKAR1A TYRO3 VANGL1 CTNND1 CSF1 SERTAD1 SMARCAL1 DGAT2 RIN2 NUDT4 TUBGCP2 PIK3CG IRAK4 NCKAP5L SCAF4 RAD50 KIF21A SLC36A4 MT1G FAM111A ABCC5 SH3RF1 CASP8 NIFK AKAP12 PIM1 YJU2B ING4 ORMDL3 SLC25A35 ZNF688 KIAA0586 KLHDC1 MATK ATP7A SLC25A46 STAC2 PCNA COL7A1 KCTD18 USP22 ABTB2 ARHGAP11A AGGF1 ACAA2 GRK6 CD83 DCAF4 ANXA1 ANAPC5 TTC7A KLHL12 QSOX2 BRK1 CAPN5 FAM222B RBM45 SETD7 COL5A3 TAF6L IL36G RNF135 CD44 MPC2 ZFP64 PSMD11 BTBD19 DOP1A DUSP5 PRXL2B LONRF3 RAB11FIP1 LIPA MMUT RPE BANP GLOD4 GLUL PPRC1 FRMD6 ACOD1 METAP1D DHRS7B EIF4B NUMBL NR4A3 AMIGO2 RMND5A RBM17 DCAF6 GNAI2 MARF1 ACTMAP FAM220A PALD1 TPD52L2 SMAD7 XRCC5 PDLIM2 SLC2A14 RNF24 MSANTD3 VMAC HERC4 LAMTOR1 MDGA1 DGKZ DAZAP2 LRFN4 SMOX SMARCC2 PFKFB2 ZNF689 IQCE AGO2 MERTK EMD HMGN4 SLC38A7 EIF1AD ATM LPIN1 METTL2A TMEM138 CNOT9 ANKZF1 LRRC8A USP48 TMEM86A BRD3 SEC14L1 MNDA RNPEP BCL2A1 PANX1 ANXA4 TANK DENND1C P4HA1 XCR1 IER5 CHD9 CCR1 TEX10 ARMCX4 SNAP29 COLGALT1 SOCS1 C5orf22 METTL2B FOXO4 MARVELD1 VPS35 HADHA TNFSF9 MIMS1 CANT1 ELOC MBD4 DTWD1 MAP3K20 CLMN TASOR CFAP97 ZYG11B ZBED3 RIN3 SLC2A1 B4GALT1 FAM171B PTGS2 EGR2 PCMTD1 ZNF326 CEP120 FRAT2 FIP1L1 SAT1 COQ8B PPP2R5A B4GALT5 PICK1 TAB3 MDFIC PIM3 SNX18 ACSS2 NDUFS2 WDR4 NUMB SRSF7 GRAMD1A SLFN12 ARID3B ZKSCAN4 CSF1R LBH XRCC1 ALYREF CAPN1 ERRFI1 CDKN1A DOCK5 IL7R ACSF3 PLPP6 PDHB OSBPL3 PLD2 FBXO33 RETREG2 ASH2L HLTF NSF TOP1 FOSB SDC4 SMC1A NIN JMJD6 ZNRF1 MCM7 IER3 FLI1 MAK16 MAPK14 NOC3L PPP1R3B FZD5 CLCF1 CREBL2 TSEN15 TMEM143 EPOR CYB561A3 PLPBP RXRB RCAN1 CNTRL GRN ABHD8 KIAA0319L ABHD17C BEND3 DMXL2 RBKS IL18 ENO2 PRPF8 RRAD SLC2A3 XPO7 SEC31B NMT1 MAP1LC3A RRP12 PDE4DIP DOK1 P2RY6 B3GALNT1 NOP16 PNO1 GLG1 DBP IL4R NIP7 GPR65 NT5E CPSF2 PPFIBP2 FRS3 CYP2R1 SCAMP2 FAM8A1 SIGLEC9 ST8SIA4 CEP295 FNDC3A SLC16A1 SLC23A2 PGPEP1 LIPH UAP1L1 GOLGA1 DDIT4 TNFRSF14 LAT SNX10 NAGA PTPN12 GMEB1 DUSP18 DPH3 WDR43 PHF3 CFL2 CLCN5 SENP8 KBTBD8 KDM6B SLC41A2 PDK2 NOD1 STARD13 GPR146 ANPEP SAE1 VPS37B GRPEL2 MRPS27 SIPA1L2 EMP1 ATE1 NISCH METAP2 USP20 GRWD1 HP1BP3 KDM3B MAT2B CEP44 CELF2 LANCL1 PPP2R2A SGSH COL15A1 GPR132 USP42 AFF1 HECA TPRG1L ISCU ZNF821 KTI12 SUGP2 ATP2B1 BZW1 HPS1 URGCP HCAR2 TNFSF14 DUSP1 CTC1 GLE1 MAD2L1BP TMEM65 MANEA SOCS5 BMF SPP1 RGL1 BTBD2 ZNF780B CNOT6L FUNDC2 CDC42EP4 AMMECR1L KIF24 ULK1 HEXA PROK2 MIA2 MGAT1 JKAMP CSNK2A2 QKI COPZ1 CTSH TIFAB LPAR6 MAN1C1 RRM2B MSRB1 KNSTRN PNPLA3 ARL11 ASB8 GCLM MGAT4A IFNGR1 EPM2A OSGIN1 CACUL1 MACROH2A1 COPS7A SLC68A1 ZNF69 WDR41 MRPS2 ETS2 CHAD PRELID3B B3GNT5 ETFBKMT RNF44 COG4 ST3GAL5 NUP133 RMC1 TGFBR2 PRORP MAST3 SARAF ACAD10 CDC25B PSPC1 EEPD1 BIRC2 BIN3 MTHFD2L GMCL1 ABL2 HNRNPUL1 PTP4A2 ARHGAP30 MTUS1 HACD2 ZRSR2 INPP5B WAS ALPK1 ATP2C1 VIM TMEM131 ZNF248 DLG4 TNFRSF4 PDE12 PRMT6 SEH1L PDLIM4 BLTP2 HILPDA TRA2B RAC2 BMPR2 FBXO8 ACBD5 PEX11B SYT8 IKZF2 OGA MAN2A2 AK4 KNOP1 ADAMTS10 DCSTAMP AGO4 TRMT2B ZNF654 PLA2G15 ABI2 RNASEL FAM120A PALLD CSF3 NOB1 SOCS3 MIS18BP1 RPIA AIFM2 NCAPD2 TTC9C ADCY7 PFKP MAP4K4 SPINDOC SAMD1 ZDHHC9 RIPOR3 BBS2 SGK1 MREG NOP58 NAB1 APOBR REPIN1 TCEANC2 ZNF710 SERPINB2 MICB NFKBIA NINJ1 ATAD3A APBA3 VPS26B UBE2J2 SNX29 TMUB2 MAMLD1 DMTF1 EIF2AK3 LNPK SLCO2B1 NCK2 TENT5A SRGN CHD6 PREX1 ATF3 PCYOX1L RUSC2 ECHDC1 ZFP36L2 AASDH DCLRE1A HMGN2 CDCA4 NF2 LUC7L EIF4EBP2 BAG3 POLR3B CEMIP2 TOMM5 COMMD9 DYNLT2B BTBD1 ZFTRAF1 TRMT61A B4GAT1 GBA1 ARHGEF2 G3BP2 PELO HERC1 PEX11A ACAP2 ARHGAP26 UBE2T MAGEE1 ADM TCHP CLDN12 COG2 SMS NAA50 EHD1 PDS5B PYGO2 LILRA6 SLC16A10 ANGEL1 FUBP1 UBAP2 RAB9A PKNOX1 DOK2 FBXO36 NSL1 PNPO ATG7 SGK3 NOCT NCAPD3 BMP6 MTIF3 FBXL5 TAF1D NARS1 PHACTR2 POLR3D SNIP1 FAR1 PPP1R21 FBXL4 RAD17 FOXK1 SRPK2 TJP2 ZNF609 EHMT2 KCTD9 KDM3A DCBLD2 RGS18 FAM234B OTULINL SELPLG AP4S1 NLRX1 CALHM2 CDC42EP2 DCAF17 SGPL1 CPEB3 USP12 MAP3K3 LRCH1 NCK1 ERLEC1 SFMBT2 FMNL3 VASH1 IQSEC1 GANAB OSBPL2 PGS1 NSD1 DEPDC5 GTF2IRD2 ACOX3 SIDT2 HTT PBX2 PDPN EGLN3 IQGAP2 IFFO1 HHEX SLC30A6 INPPL1 FGD3 CCDC112 DAAM1 TP53INP1 RNF2 SORBS3 BHLHE40 SHPK NFKBID IL15RA MAN1A2 SASH3 ANGPTL4 ADD1 FOSL1 CHML ZFHX3 PTPN18 INO80C RHOC DHX57 CHMP4B LCLAT1 GUF1 ANKLE2 DCUN1D3 PLEK THEMIS2 ARMC1 TWNK CCDC152 DNAJC2 POFUT3 CLDND1 EIF2AK4 ABCF1 HIVEP2 PATZ1 IFT70B BNIP3 PPP6R2 EDN1 TRAPPC12 KCNN4 GEM RCBTB1 HPS3 HDAC3 AMPD3 WBP1L AP5S1 FOXN3 TMEM263 CEP57L1 TRAFD1 EDEM2 PLAUR PI4KA RARA MRPL39 HBEGF ENTPD7 POLR2D INTS8 MR1 TMEM132A TSKU CCP110 PRKAG2 ZNF143 TIFA WDR91 PPP2CB ZMYM3 CARD14 PLAGL2 PSTK ECE1 TMCC1 SP3 XPC BID CD109 AVPI1 COG7 GAS7 AEN NSD3 HMGA1 RNF14 SLC2A6 CTSL UBL3 GFPT2 SSR1 CSRP2 ZBTB17 PDK4 RC3H1 CASP2 BTG3 TP53RK EHHADH MAPK11 ATG4C SLC6A8 ZC3H12A FSD1L STK16 TMED8 NIPAL1 ZC3HC1 ARHGEF3 ZNF25 PARN MBNL1 GGA2 DENND10 THUMPD1 UBN2 ZBTB47 MBD6 ATR DNTTIP1 SUFU IL16 PROX2 TMEM192 HAPSTR1 MVB12B IL10RA ATP6AP2 DOCK8 WIPF1 POP1 ACSL3 RILPL2 UPP1 FIG4 UBE2N PRUNE1 SPHK1 USF1 MAP1A SAP30BP ZNF747 PHKB C14orf93 ACLY ZNG1E PTPRO ATP6V0E1 MAZ MACIR UTP4 SNX25 H6PD ZNF217 PLK4 GNAQ SLC16A5 MFHAS1 CA5B PAFAH2 RASSF3 BNIP2 FCSK ASB13 GINS1 GLS GOLGA7 IRF2 RAN PLOD1 PEX6 C1QBP MYCBP2 ZNF202 STX1A PTPA TMEM37 SLC39A6 MTA3 DNAH17 PRKCH PTAFR CEP170B CBY1 PCK2 U2AF1 DCHS1 SPG21 GCNT2 PRKACA WDR7 SRC GPRC5A CNOT8 TMEM120B MAPK8 TRIM62 NDEL1 PNP HNRNPAB CEBPA TIMELESS ZBTB4 FAAP24 ZRANB2 DEPDC7 TGFBR1 ATP1A1 CNR2 PIK3R5 MED25 MYO5A XXYLT1 RNF38 WDR44 STAT5B AHRR NCSTN HADHB GRK2 C19orf47 ZNF467 RALBP1 CCNG2 POLR3GL ANKLE1 ACOT9 JADE2 CKS2 ADRM1 CMKLR1 FRAT1 ACAD8 MAFF FOXJ2 SLC25A20 NAIP MED19 RCAN3 ABCD4 CYTH4 TUBB PDE8A TRIM6 PAN2 EMILIN1 FAM120C KLHDC8B ABHD12 RIPK2 GADD45G CD80 MDK PCYT2 ZDHHC3 SBK1 SKP2 BZW2 MAPKAPK2 PPM1E TIMM22 ANP32E HS2ST1 GPX1 NIPSNAP2 PEX14 TNFAIP8 TM9SF2 DIS3L YIPF1 SPG11 TP53INP2 KLC4 GLMP COX19 PPP1R15B TCP1 SLC25A25 TK2 BOLA1 DCP1B ZDHHC12 GATB MPZL1 AP1G2 PIGS RAD51D VPS53 HES1 UBAC2 PRPF3 S1PR1 USP39 HERC3 TNS4 SAMHD1 PPIL3 ABI3 SUOX RHEB ID2 TLR8 TMEM106B USP2 SEMA3A AFTPH GNL3 IGF2BP2 RAB5C PARP1 RRAS2 DOCK2 DCAF8 LAMP2 ARL4A RPUSD4 FBXL8 JARID2 REPS1 ZMAT3 TLNRD1 ASXL1 RHOBTB2 IRF4 PLCXD1 ZFP69 ZNF585B SMC2 DENND5A NAA30 THUMPD3 CYBB KLHL21 GNB1L CALCOCO1 PHLDA1 TRMT10C ARRDC2 AIMP2 CYLD YPEL3 RASL11A IVD ITGB1BP1 SLC2A8 ATG9A PRKACB GLIS3 AARS1 MMD TIMP2 TIMP1 LAMP1 B4GALT4 TLE1 CDC37L1 PRR12 DYNLT3 AP1S3 ASCC1 PPOX RAB27A ANKRD28 NIBAN1 PSMA3 DCAF11 ANAPC13 TRIP10 RBL1 CYTH3 DCTN1 TBC1D2 CLCN7 NSMCE4A CDK5RAP1 PIP4P2 KMT5C RSL1D1 ORAI3 FAM78A CEPT1 ZNF106 ARRB2 SLC7A5 ARC POLR1F TBC1D31 NDUFS1 WDR81 UNG TADA3 RFC5 VEGFA PLD3 SMAD6 ASAH1 DYRK1B ZHX2 CRY1 MSH2 TRPC4AP OXA1L INHBA PTPRC BORCS6 ZFTA HMGCL ABL1 RAB6A PPFIBP1 ENG GADD45B ADAP2 WNK1 PLXND1 CDK20 CTDSP2 PHACTR4 UBTF SESN2 GMEB2 MAGOH WASF2 ADAM10 ABCC9 ARL5B AKR1E2 GZF1 WWP2 RAB18 CYCS RBMS1 OSTF1 N4BP2L1 MED26 GIMAP1 ZSWIM4 TYW5 RTN4RL2 NECTIN4 ARHGAP27 FYB1 CALML4 ORC4 HNMT BYSL MMS22L RCBTB2 PPP1CC BACH2 USP9X RYBP COQ9 TAB1 CEP57 DCBLD1 KIAA1614 ENDOD1 MRPL32 TRAF3IP2 SETX PPIF FRMD4A RAB3D STX4 TMEM181 RUBCN AGL RGCC UBE3B QRICH1 ZDHHC18 ZER1 CHORDC1 MCL1 ITPRIPL1 MCCC1 HEY1 LIF LPAR2 TSC22D1 WRAP73 CCRL2 ZNF623 COPS8 PXMP4 FAM241A EEF1A2 IRF1 SACK1G MARCHF8 DNAJB5 WDR11 NADK COQ8A NUDT7 HECTD3 NFKBIB SPATA2L SMARCAD1 LYRM1 TPM4 RFC1 GPR162 PRIMPOL NNT TCEANC WDR77 TTC12 SNX11 BIVM SLC27A1 SMG6 PMP22 ANKRD37 LDB1 UNC93B1 CCNDBP1 ZNF503 BTK LPL UNC5B PPIL2 TIPE2 SLC10A7 PINX1 NLN SACS TMEM170B C1orf198 NHSL2 MSH3 CEP83 BAMBI TMED10 SFXN3 CDKN1B FHOD1 UACA UTP23 RASSF2 UTRN PSMD12 MEGF9 SEC23B SEC24D ATF6B NACC2 SHMT2 DOK3 SLC35E4 GTF2IRD2B AAGAB VPS8 NFIX SEPHS2 TUBB6 SLC7A11 ARFGAP3 C4A IL1B TRAF2 RGS19 CCDC125 RALGDS AP3M2 AKIRIN1 PACS2 TM9SF1 P2RY2 GOT1 PAICS IWS1 CPT1A SLFN13 OSBPL11 PLAGL1 CRADD GLI3 VPS50 BRIX1 HERC2 FAM53B PCIF1 MTMR4 CDC40 TNFRSF12A PDCD4 URB2 ZNFX1 ADCK5 BTG2 TFCP2 GPSM3 POLR1C GDE1 VPS36 UAP1 C6orf89 HEXB KLHL24 NOTCH1 PARP11 ZKSCAN7 TNS1 GANC PPP2R5C ADPRS SPICE1 SLC22A15 ITGA5 ANKRD13D RNF166 INKA2 CCDC15 RABGEF1 PXK MAN2B1 VPS39 PTPN1 MZF1 NAF1 IL1A ALPK2 STXBP2 IFT172 PIK3R2 RBM12 RERE VPS13C RGL2 KLF9 ZFAND4 ZC3H6 P4HA2 TBC1D9B KDM4A TMEM273 SNRNP200 KLC1 AKIP1 NMNAT3 PSKH1 ELP3 UFD1 RHOG UTP3 SVIL MTMR6 GRIN2D RRP15 EIF2AK1 CTDSP1 GPAT3 IFT122 DHX32 MACO1 DOT1L SENP5 IL1RN ITGB8 MYC KIF21B R3HDM2 PEX1 SLFN11 PHF21A ALKBH8 TTC39C ENTR1 GNL2 OTUD4 RB1 BCAR3 CCR7 MTHFSD DAGLB SLC5A3 PHF5A EIF2S1 PPP2R2D RASSF8 FUT4 EHD2 JAG1 ST3GAL6 CEP63 DVL2 CREB5 PIAS3 HCAR3 ATP5F1A UGDH COXFA4L3 LRRC8B SMARCA2 LRRC32 CNIH1 NCOA2 CREM SIRPA PIK3CB JAGN1 SLC33A2 TIGD2 CIPC NEK9 CHSY1 LSM14B OS9 DBNL SNX30 MBP HMG20A TMEM63B RAB31 SLC35A5 ADARB1 CSF2RA EXT2 SPRY2 STAT2 CLK3 MTMR1 GOLPH3L EIF1AX CLCN4 NBR1 ISOC1 AUH LMBR1L TRIM68 SNAP23 RARG PARP2 LRP5 ZNF189 AEBP2 CDC42EP3 MYO1F SLC38A10 TXNRD1 RAB29 GMPS ZBTB12 KPNA2 LRRK2 HUS1 TRIM32 GCNT1 ACBD4 TEX2 CPSF1 STX11 GATA2

Column: mbo002162805sd4.xls-KEGG_upreg-Unnamed_4; mbo002162805sd4.xls-KEGG_upreg-Unnamed_5
Caption: Comparison of human and murine macrophage responses to L. major infection and genes associated with enriched KEGG pathways. Download  Data Set S4, XLS file, 0.4 MB
Genes (142): PLAUR PRKCI MYC SLC2A1 GNL2 CCR7 MAP4K4 CBLB GNL3 CREB5 NFKBIB CXCL1 SDC4 TRAF2 CSF1 IL4R GLI3 KLC1 DUSP4 CTTN ATP2B1 COL5A3 PSMD11 SPHK1 MT1E TNF TAB3 ID2 U2AF1 CFLAR SPRY2 RRAS2 EDN1 EGR2 TJP2 EGLN3 SPP1 GTPBP4 LIF CSF3 SMAD7 CKS2 MAP2K3 HBEGF PIM1 ALYREF ITGA5 ABL2 GNAI1 NFKBIA BCL3 TNFRSF4 CD44 ITGB8 ELOC TICAM1 TANK MAPKAPK2 INHBA KPNA2 CLCF1 POLR3D TNFAIP3 TIAM1 VIM DUSP1 ENO2 ANPEP BNIP3 CDKN1A NOP58 TRAF5 VEGFA SRC TRAF1 MT1A SLC7A5 RHEB GADD45G DUSP2 CISH FOSB PPP2R2D MT1H KITLG UTP4 CSNK2A2 IL6 IL1B SRSF2 FYN CDKN2B EEF1A2 NCK2 GADD45B PIK3CB CD80 POLR1C POLR2D WDR43 CXCL3 CREM RIPK2 NOB1 PTGS2 MAPK11 PFKP PPP2R2A MCL1 IL1A GLS MAP2K1 CTSL TNFRSF9 HOMER1 TIMP1 EIF6 PPP2CB TNFSF9 BMP6 YBX3 MAPK8 ATP1A1 EREG EIF2S1 PSMD12 IL7R MT1G ETS2 FOSL1 DDIT4 POP1 EIF4E RAN MT1F C1QBP RARA FZD5 BCL2A1 DUSP5 ATF3 JAG1

Column: mbo002162805sd4.xls-KEGG_downreg-Unnamed_4; mbo002162805sd4.xls-KEGG_downreg-Unnamed_5
Caption: Comparison of human and murine macrophage responses to L. major infection and genes associated with enriched KEGG pathways. Download  Data Set S4, XLS file, 0.4 MB
Genes (85): CAPN1 RB1 SGSH STAT2 CDC25B NSD3 ACAD8 BTK AUH SIRPA TGFBR2 PIK3R2 ASAH1 CPEB3 ATM ACAA2 CYBB HEXB CTSH ANAPC5 PIK3CG AP3M2 ECHDC1 EHHADH IRAK4 PLA2G15 INPPL1 PLD2 PCK2 TGFBR1 NAGA HMGCL PLOD1 IFNGR1 WAS NSD1 ACSS2 STIM1 NFATC2 IVD KMT5C ACOT2 HADHB HEXD ABL1 CSF1R GNAQ B3GALNT1 WASF2 SETD7 CREB3L2 AP1G2 LAMP2 CDKN1B ADCY7 ANAPC13 MAN2B1 ACSF3 MAPK14 PPP1CC HADHA LAMP1 SNAP23 CASP8 GLB1 HACD2 COLGALT1 S1PR1 EHMT2 PTPRC TAB1 GNAI2 CCNG2 HEXA FOXO4 MMUT PRKAR1A DOCK2 PRKACA INPP5D SGK3 STAT5B ATF6B PRKACB AKT1

Column: mbo002162805sd2.xls-infLM24_after-DE_genes_in_L_major-infected_human_macrophages_relative_to_uninfected_controls_24_hpi_with_accounting_for_phagocytosis
Caption: Differentially expressed gene lists for Leishmania-infected human macrophages before and after accounting for phagocytosis and for bead-containing human macrophages. Download  Data Set S2, XLS file, 5.83 MB
Genes (59): PSME2 EFR3B SLC17A7 SYT2 MAP3K14 GABBR1 FGD5 ADPGK STARD4 CD86 PTDSS1 MVK RAB13 SPINT1 ZFP69B EEIG1 IDI1 LDHA CD53 SREBF2 C10orf71 HK3 TSPAN33 NMNAT2 ACTG2 CD82 TRIB3 GABRE MMP7 OLFM2 ID1 KCNK10 EMP2 PRNP FOXP2 PGBD5 OSBPL10 CXXC5 GALNT2 JAZF1 CCL24 CD226 ATP5F1B SLC24A3 SYT8 ABCA1 HMGCS1 CYLC2 FEZ1 DZIP1L SNTA1 PTPN3 GSN DONSON MOBP COL5A3 GLRA2 FDFT1 PRMT2IP

Column: mbo002162805sd2.xls-infLM24_after-Unnamed_1
Genes (58): MOBP PRMT2IP RAB13 KCNK10 LDHA MAP3K14 OSBPL10 JAZF1 SPINT1 MVK ZFP69B HMGCS1 ACTG2 STARD4 DONSON CD226 IDI1 FGD5 TSPAN33 PTPN3 COL5A3 HK3 PRNP EMP2 ADPGK PSME2 CD86 SLC17A7 CXXC5 CYLC2 CD82 GALNT2 PGBD5 C10orf71 GSN FDFT1 FEZ1 ABCA1 SNTA1 CCL24 MMP7 NMNAT2 OLFM2 ATP5F1B SLC24A3 TRIB3 EFR3B DZIP1L SREBF2 EEIG1 FOXP2 GABBR1 CD53 GABRE PTDSS1 GLRA2 SYT2 SYT8

Column: mbo002162805sd2.xls-infLM48_after-DE_genes_in_L_major-infected_human_macrophages_relative_to_uninfected_controls_48_hpi_with_accounting_for_phagocytosis
Genes (14): ABHD2 CFP PKD2 FGD5 TNNT1 GABRE ID1 FUNDC2 EPB41L2 SYT2 MOBP OLIG1 MAP1LC3A ABCA1

Column: mbo002162805sd2.xls-infLM48_after-Unnamed_1
Genes (13): GABRE MAP1LC3A EPB41L2 TNNT1 ABCA1 SYT2 ABHD2 OLIG1 FUNDC2 PKD2 MOBP CFP FGD5
